Paper: PMC11101651
Source: Rummagene, which extracts columns of genes from supplementary tables. Genes are given as human symbols even where the study used another organism, and not in the table's order.

Column: 41467_2024_48649_MOESM4_ESM.xlsx-SuppData1-Unnamed_3
Genes (247): ABCC8 ADAM32 ADAMTS17 ADAMTS8 ADARB2 ADCY4 ADM2 AGBL4 ALKAL1 ALOX5 ALX1 ANO3 ARHGEF26 ARMC3 ARRDC2 ASIC2 ASPG ATOH1 B3GAT2 B3GNT9 BHMT BLOC1S1 BMP3 BMP7 C1orf115 CA4 CA8 CCDC181 CCDC3 CCK CCNJL CCSER1 CD164L2 CDH8 CDO1 CDX2 CELSR3 CERS4 CFAP221 CFTR CHL1 CHODL CHRNA7 CHRNB4 CHST13 CLDN3 CLDN6 CLDN7 CLVS2 CNTNAP2 COL5A3 CPEB1 CPNE4 CPNE8 CRISPLD1 CXCL1 CXCL14 CYP4F22 DACT2 DCC DEGS2 DMRT1 DPP6 DPYS DRC1 DRD5 DYNC1I2 ECRG4 EGLN3 ELAVL4 ELOVL4 ERICH3 ERICH6B EZH1 F2RL1 FAM163A FAM47E FBLL1 FOXE1 FOXN4 GALNT9 GALR1 GASK1A GATA5 GPR135 GPR150 GPR4 GPR78 GSC GUCY1A2 H4C5 HCK HELT HMX2 IGFBP2 IRF8 IRX4 KATNAL2 KCNB2 KCNJ12 KCNJ3 KCNK1 KCNK12 KCNK5 KCNQ1 KCTD8 KHDRBS2 KRT7 KY L3MBTL4 LGI2 LHX2 LIPG LRAT LRFN5 LUZP2 MAPK4 MARCHF1 MARCHF11 MEIOC MEOX2 MPPED2 MSC MSL3B MTMR7 MTSS1 MYEF2 MYRIP NEUROD1 NHLRC1 NKAIN2 NKX2-8 NKX6-1 NMNAT2 NMNAT3 NOL4 NPY1R NPY2R NR2E1 NRSN1 NSG2 NT5E NWD2 NXPH2 NXPH3 OLIG1 OPRK1 OVOL2 P2RY1 PARP1 PAWR PAX1 PDGFRL PDK4 PDX1 PEX5L PLPPR1 PNPLA5 POM121L2 POU4F1 PPP1R14A PPP1R14C PRKCZ PTCHD4 PTF1A PTGDR PTGFRN PTGS2 PTH2R PTPRR RAD51AP2 RASGRF2 RFX6 RNF144A RSPO2 SACK1F SALL3 SAMD5 SCIN SCNN1B SDK2 SELENOV SEMA3A SERP2 SFRP2 SGIP1 SHISA2 SHISA3 SIX3 SLC12A5 SLC12A7 SLC16A10 SLC16A12 SLC34A2 SLC35F1 SLC38A3 SLC6A11 SLC6A3 SLC7A4 SLCO4C1 SOX9 SPTSSB SSTR4 ST8SIA1 ST8SIA5 STOX2 SYT9 TACR3 TCF15 TEKT1 THBS4 THNSL2 TLX3 TMEM132D TMEM242 TMEM45B TPH2 TRIM58 TRIM71 TSPYL5 UCHL3 UGT8 UNC5C UNC5D USP43 USP47 VANGL2 VSTM2A VSTM2L WDR72 WNT6 XKR7 YTHDF2 ZBTB8B ZDBF2 ZDHHC21 ZFP2 ZFP42 ZNF20 ZNF256 ZNF418 ZNF544 ZNF563 ZNF665 ZNF763 ZNF814 ZNF841
